Paper: PMC5134098
Source: Rummagene, which extracts columns of genes from supplementary tables. Genes are given as human symbols even where the study used another organism, and not in the table's order.

Column: 13059_2016_Article_1111.nxml--Gene
Caption: the GCTA software [24] was then used to estimate the genetic correlation of these **1**  Ten most nominally significant probes from a bivariate GREML analysis testing genetic correlations that deviate from r G=1CDC34SIRPGCD79BGLRX5HLA-DRB1CD1AANKMY1CD160DNAJA4FCER2
Genes (10): HLA-DRB1, CD79B, FCER2, CD160, ANKMY1, GLRX5, SIRPG, DNAJA4, CDC34, CD1A
